Paper: PMC12502508
Source: Rummagene, which extracts columns of genes from supplementary tables. Genes are given as human symbols even where the study used another organism, and not in the table's order.

Column: 12014_2025_9557_MOESM1_ESM.xlsx-S5-Unnamed_1
Genes (84): C19orf33 CD163 CHI3L1 CKS1B CLIC5 COL2A1 COL8A1 COLEC11 CRTAP CTHRC1 CYP11A1 DHCR24 FABP5 FBN2 FBN3 FHL2 FKBP10 GLDC H1-5 HAPLN3 INF2 LOXL2 LTBP2 LTBP3 MMP14 MSLN MSR1 MUC16 MXRA5 NLN NNMT NPC2 NPM3 NRP2 OGDHL P3H1 PHF6 PLOD2 PRSS8 PTX3 RPL13 RPL13A RPL15 RPL17 RPL18 RPL21 RPL23A RPL24 RPL26 RPL27 RPL28 RPL3 RPL34 RPL35 RPL35A RPL36A RPL36AL RPL37A RPL4 RPL6 RPL7 RPL8 RPS11 RPS23 RPS24 RPS26 RPS4X RPS8 RPS9 S100A1 S100A2 SGPL1 SHMT2 SIGLEC1 SLC16A3 SPARC TGFB2 TGM1 THBS2 TMT1B TNC TRIM29 VCAN VSIG4

Column: 12014_2025_9557_MOESM1_ESM.xlsx-S5-Unnamed_9
Genes (427): ABCA8 ACSL5 ACYP1 ADAMTSL1 ADD3 ADGB ADH1B ADSS1 AGR2 AGR3 AHSP AK7 AK8 AK9 AKAP12 AKIP1 AKNA AKR1C3 ALCAM ALDH1A1 ALDH1A2 ALDH3B1 ALMS1 ANGPTL6 ANK1 ANKMY2 ANKRD42 ANKRD45 ANKRD65 ANXA13 AQP1 ARHGAP18 ARL13B ARL6 ARMC3 ARSA ASAH1 ASPN ASRGL1 ATP5IF1 B9D1 B9D2 BBS5 BBS7 BCAP29 BCL2 BPGM C11orf16 C1orf87 C21orf58 C7orf57 CA1 CA2 CAPS CAPSL CAV1 CAVIN1 CAVIN2 CBY1 CC2D2A CCDC13 CCDC146 CCDC157 CCDC158 CCDC17 CCDC170 CCDC181 CCDC187 CCDC33 CCDC39 CCDC40 CCDC57 CCDC69 CCDC74A CCDC78 CCHCR1 CCSAP CD248 CD34 CD44 CDH13 CDHR3 CDS1 CEP120 CEP128 CEP135 CEP162 CEP164 CEP290 CEP57 CEP70 CEP76 CEP78 CEP83 CEP89 CEP95 CES1 CETN2 CETN3 CFAP100 CFAP107 CFAP126 CFAP157 CFAP161 CFAP184 CFAP20 CFAP206 CFAP210 CFAP251 CFAP263 CFAP276 CFAP300 CFAP43 CFAP44 CFAP45 CFAP52 CFAP53 CFAP57 CFAP58 CFAP61 CFAP70 CFAP73 CFAP74 CFAP77 CFAP91 CFAP95 CFAP96 CFAP97 CFL2 CGNL1 CIBAR2 CIMAP1B CIMIP2B CIMIP5 CKB CLGN CLIC6 CLXN CNDP2 CNTRL COL21A1 COL4A6 COL5A3 COL6A6 COMMD6 CRISP3 CROCC CROCC2 CRTAC1 CSPP1 CTH CYB5D1 DCDC2B DCN DDAH1 DGUOK DMTN DNAAF3 DNAAF6 DNAH1 DNAH10 DNAH11 DNAH12 DNAH2 DNAH5 DNAH6 DNAH7 DNAH9 DNAI1 DNAI2 DNAI4 DNAJA4 DNAJB13 DNAJB6 DNAL1 DNAL4 DNALI1 DRC10 DRC11 DRC2 DRC3 DRC4 DRC5 DRC7 DRC8 DTHD1 DYDC2 DYNC2H1 DYNC2LI1 DYNLT2B DYNLT4 DZANK1 DZIP1L ECT2L EFCAB6 EFCAB7 EFHB EFHC1 EFHC2 EHD2 ELAPOR1 ENKD1 ENKUR EPB41L3 EPB42 ERICH3 ERICH5 FAM161A FAM161B FANK1 FBF1 FBLN7 FGF2 FGGY FHAD1 FHL1 FKBP5 FMO3 FRAS1 FREM2 FSD1L GALM GAS2L2 GCLC GCLM GDA GGT5 GNAO1 GSTA2 GSTA3 GYPA HADH HBA1 HBB HBD HBG2 HMGN5 HNMT HOATZ HOXA5 HSBP1 HSPA12B HSPA2 HSPA4L HYDIN IFT122 IFT140 IFT172 IFT20 IFT25 IFT27 IFT38 IFT43 IFT46 IFT52 IFT54 IFT56 IFT57 IFT70A IFT74 IFT80 IFT81 IFT88 IQCE IQUB IRAK1BP1 ITGA2B ITGA6 JHY KCNRG KIAA0753 KIAA1210 KIAA2012 KIF19 KIF21A KIF6 LCA5 LIMA1 LMOD1 LRRC17 LRRC23 LRRC45 LRRC46 LRRC71 LZTFL1 MAOA MAOB MAP1A MAP7D2 MAP9 MAPK15 MAPRE3 MARCKS MB MBP MGMT MLF1 MLF2 MNS1 MOXD1 MYCBP MYCBPAP NANS NME5 NME7 NME9 NMNAT3 NPHP1 NPHP4 NUCB2 NUDC ODAD1 ODAD2 ODAD3 ODAD4 ODF2 ODF2L OFD1 OGN OSCP1 OVGP1 PACRG PALM PBLD PGR PIBF1 PIERCE1 PIR PKHD1L1 PKP2 PLA2G4A PLAC9 PLCB4 PLIN4 PLVAP POC1B POC5 POF1B POSTN PPBP PPIL6 PRUNE2 PTGR1 PYGM RBKS RIBC1 RIBC2 ROPN1L RP1 RPGR RPGRIP1L RPS6KA5 RSPH1 RSPH14 RSPH3 RSPH4A RSPH9 RTN1 SAMD15 SAXO2 SAXO4 SAXO6 SDCCAG8 SELENBP1 SFRP4 SLC27A2 SLC27A6 SLC37A4 SLC4A1 SNCA SOD3 SOX3 SPA17 SPACA9 SPAG1 SPAG17 SPAG6 SPATA18 SPATA33 SPATA6 SPATA6L SPEF1 SPEF2 SPTA1 SPTB SRCIN1 SSNA1 STK33 STK39 STMND1 SYNE1 TBC1D1 TBC1D31 TCHP TCTN1 TEKT1 TEKT2 TEKT3 TEKT4 TGM2 TMEM119 TMEM231 TMOD2 TPPP TPPP3 TSGA10 TTC21B TTC29 TTC34 TTC8 TTYH1 TUB TUBB4B TXN UBXN10 UBXN11 UFC1 VMAC VWA3A VWA3B WDR19 WDR35 WDR54 WNK2 WRAP73 ZBBX ZMYND10

Column: 12014_2025_9557_MOESM1_ESM.xlsx-S6-Unnamed_1
Genes (215): AJUBA ALDH18A1 ALPL ARHGAP4 ARHGEF2 ASNS ATAD2 ATPAF1 B2M BCAM BCAT1 BEND3 BOLA2 BZW2 C5AR1 C8orf82 CAD CBS CDCA3 CDCA8 CDK1 CDK2 CDKN2A CEBPZ CHEK2 CHTF18 CIP2A CIT CNNM4 COA7 COLGALT1 CRABP2 CTPS1 CYCS DARS2 DAXX DCTPP1 DDX18 DDX21 DDX27 DHCR7 DHFR DNMT1 DNMT3A DPH2 EIF4G1 EMG1 FASN FASTKD5 FEN1 FOLR1 FTL GBP1 GFM1 GGH GPATCH4 GPC4 GPI GPT2 HEATR3 HERC5 HK3 HLTF HMGB3 HMGCS1 HSPE1 ICAM1 IFI44L IFRD1 IGF2BP3 IKBIP INCENP ISG15 ISG20L2 JPT1 KIF11 KIF1A KIF22 KIF2C KIFC1 KNOP1 KPNA2 KRI1 KRR1 LGMN LPCAT1 LYAR MAGEA4 MARCKSL1 MCM2 MCM3 MCM4 MCM5 MCM6 MCM7 MCUR1 MEST MKI67 MRPL20 MRPL3 MRPS17 MRPS5 MTHFD2 MX1 MX2 MZB1 NAMPT NCAPD2 NCAPG NCAPG2 NCAPH NCBP2AS2 NDC80 NEO1 NGDN NIP7 NIPSNAP1 NKRF NME2 NOP2 NSA2 NT5DC2 NUCLEOLIN NUDCD1 NUP210 OAS2 OAS3 OASL OPLAH PAK1IP1 PARP1 PCK2 PCNA PEG10 PEPD PES1 PGP PLD3 PLIN2 PLOD1 PLOD3 PNO1 PPA1 PPAN PPIC PPIF PRC1 PRR36 PSAT1 PTMA PYCR1 PYCR2 RACGAP1 RBM28 RCC2 REXO4 RFC4 RHEB RIGI RPP30 RPS16 RPS2 RPS25 RPS27 RRM2 RRP15 S100A14 SERPINH1 SLBP SLC25A19 SLC25A5 SLC25A6 SMARCC1 SMC2 SMC4 SPINT1 SPINT2 SSBP1 SSRP1 STAT1 STMN1 STMN2 SULF1 SUMO1 TAP2 TAPBP TARS1 TARS2 TFB2M TFRC TIA1 TIMCC TMCO1 TMEM41A TMSB10 TNFAIP2 TOMM5 TONSL TOP1 TOP2A TP53 TPX2 TRIP13 UBE2C UBE2H UBE2S UCHL1 UHRF1 UTP3 WDHD1 WDR12 WDR43 WLS XPO5 ZNF280C

Column: 12014_2025_9557_MOESM1_ESM.xlsx-S6-Unnamed_9
Genes (73): AEBP1 AKR1B1 ALPP ANGPTL2 ANXA8L1 BGN C1QB C1orf116 C7 CA9 CD109 CD55 CFI CLEC11A CNN2 CNTN1 COL12A1 COL7A1 CPB2 CRMP1 ECM2 F13A1 F9 FBP1 FMOD FN1 GAS6 GATM GPX8 H1-3 HOMER3 HTRA1 ISLR KHDRBS3 KLK6 KRT17 KRT23 KRT7 LAD1 MFGE8 MUC4 MUC5B P3H3 PCOLCE PDF PDLIM4 PGM1 PLCD3 PLTP PODXL PPL PPP1R14B PSTPIP2 PXDN RAB3D RASAL1 RPL23 RPL7A RPS15A S100A6 SCEL SEC61B SERPINB3 SERPINB5 SERPINE2 SPON1 SPP1 SRPX2 TGFBI THBS1 TIMP1 TPRN ZNF185

Column: 12014_2025_9557_MOESM1_ESM.xlsx-S8-GeneID
Genes (274): ABCF3 ACOX1 ACTL6A ACTN1 ADIRF AHSG AKAP8 ALDH3B1 ALOX5 ANO6 ANXA1 ANXA2 ANXA5 APOC1 ARL6IP5 ASPH ATAD2 ATAD3A ATP8B1 BCAR1 BOLA2 BUD31 C1orf116 CAPN2 CAPNS1 CAST CAV1 CAVIN1 CAVIN3 CCDC9B CDH11 CDK1 CDK2 CDKN2A CELF1 CHD4 CHDH CHEK2 CHERP CHTF18 CKS1B CLEC11A CLPX CMPK2 CMTR1 CNN2 CRACDL CS CSE1L CSNK2B CTNNBL1 CYBRD1 DAXX DCUN1D1 DDB2 DDX39A DDX41 DDX46 DDX49 DDX50 DHCR24 DHRS4 DHRS7 DHTKD1 DHX16 DIPK2A DNAJC11 DNAJC9 DOCK5 DPH5 DPYD EED EHMT2 EIF2AK2 EIF2S2 EIF4A3 EIF4G1 EIF5B FAM50A FAS FASTKD5 FBP1 FEN1 FHL2 FKBP4 GART GCDH GFM1 GIT1 GLO1 GMPS GNA11 GNG12 GORASP2 GSDME GSPT1 GUCY1A2 GUCY1B1 HAT1 HERC5 HLTF HMGCS1 HSP90AB1 HSPA14 HSPA9 HSPB8 HSPD1 HSPE1 IFIT1 IFT80 INPP4B ISG15 ITGA2 ITGA3 ITGB4 KBTBD11 KDM2A KDM4A KIAA1191 KIF13B KIF23 KPNA2 KRT23 KRT80 L2HGDH LCMT1 LIN7C LMNA LMO7 LPCAT2 LRPPRC LSM14B LUC7L2 MAD2L1 MAGEA4 MAGED2 MAPRE3 MCM2 MCM3 MCM4 MCM5 MCM6 MCM7 MDC1 MPRIP MSH2 MSH6 MTA3 MTHFD2 MX1 MYO1C MYO1D NASP NCAPD2 NCAPG NCAPG2 NFKB1 NIPSNAP1 NSRP1 NSUN2 NT5E NUDT19 OAS2 OAS3 OLA1 PABPC4 PAICS PAK1IP1 PARP1 PARP2 PCDH7 PDLIM1 PDLIM2 PDLIM4 PEX14 PFDN6 PHB2 PLEKHA6 PLIN3 PLSCR3 PNPT1 POFUT1 POLD1 POLD3 PPAT PPIG PPIH PPL PPP1R13L PRPF19 PRPF4 PSAT1 PSMD2 PTPN2 PTPRF PUF60 RACGAP1 RALY RASA1 RBBP4 RBBP7 RBM17 RCC2 RFC4 RFC5 RIF1 RIN1 RPP30 RUNX1 S100A10 SAXO6 SCEL SFXN3 SLC25A13 SLC30A1 SMARCA4 SMARCA5 SMARCC1 SMARCD2 SMCHD1 SNX18 SNX9 SORBS2 SORBS3 SPATA18 SPINT2 SRPK2 SRRT SSBP1 SSRP1 STAT1 STEAP3 STMN1 SUB1 SUN2 SUPT16H SUPT5H SWAP70 SYNE1 SYNJ2 TACC1 TATDN1 TBL1XR1 TFB2M TIMCC TMEM43 TMPO TOLLIP TOMM22 TOMM40 TOP1 TOP2A TOR1AIP1 TPMT TPX2 TRIP13 TRMT10C TRMT6 TSFM U2AF2 U2SURP UMPS UPF2 USP28 USP48 USP5 VDAC2 VRK1 VWA5A XPO1 XPO5 ZCCHC17 ZGPAT ZMYM4
